Paper: PMC9839712
Gene lists read by software from the paper's tables and supplementary files (Rummagene). Names were converted to human gene symbols, whatever the organism studied; row order is not kept.

Column: 41419_2023_5555_MOESM11_ESM.xlsx-Sheet1-Unnamed_1
Caption: spectrometry were performed. sLRIG3(+) medium or GST sLRIG3(−) medium was co-incubated with lysate of RAW26**4**  Supplementary table 4
Genes (64): PTRHD1, SPAG7, EIF3D, UQCC1, SCO2, RRM1, HAX1, MYH13, LRIG3, HTRA2, ANLN, CGGBP1, U2SURP, ACAD9, MCM5, CRTC2, RPS11, KATNAL1, RAP2C, PLEKHA2, VPS39, MRPL14, TUBG1, NDUFAB1, APIP, CDC42SE2, LCAT, EPS8L2, ATP5F1C, RPL23, S100A10, CNBP, CHCHD4, CLPP, CST6, TBC1D15, NTPCR, COA3, TOP3A, DNAJB12, NFS1, ARF6, OAS2, GRPEL1, CDK18, PRP4K, UBE2A, DTYMK, NETO2, C1QC, ELOB, DNAJA3, RPL5, DNAJB6, DPM1, VARS1, RPL18A, FBXO3, NUP153, RCHY1, SMYD5, KLHDC10, RBM14, CLPX
